Paper: PMC7442642
Gene lists read by software from the paper's tables and supplementary files (Rummagene). Names were converted to human gene symbols, whatever the organism studied; row order is not kept.

Column: 41523_2020_182_MOESM7_ESM.xlsx-Supplementary_Data_Set_6-Supplementary_Data_Set_6_Genes_with_prognostic_potential_in_histologically_normal_tissues
Caption: with significant prognostic potential (log-rank p < 0.01) in HN tissues (Supplementary Data Set **6**)  Supplementary Data 6
Genes (93): ABCA8, ABCB5, ABCC9, ACVR1C, ADAMTS4, ADCY4, ADH1B, ADH1C, ADIPOQ, AEBP1, ALDH1L1, ALDH2, ALKBH7, AOC3, APOB, ASPNAT, ASTN2, B3GALT5, BTBD19, C10orf90, C14orf180, C1QTNF7, CA4, CCSER1, CIDEA, CLDN8, CSF3, CSN2, CXCL2, DEFB132, DIPK2B, DOCK11, FAM81A, FGFBP2, FHIT, FOSL2, FZD10, G0S2, GABRG3, GLDN, GLIS3, GLP1R, GPD1, HCAR3, HDC, HP, HSD17B2, IGSF5, IL33R, INHBA, KCNIP2, KLB, LGALS12, LPL, MAOA, MAP1LC3C, MRC1, MS4A2, MT1X, MYEOV, NCF2, NEURL1, NMB, OXTR, P4HA3, PC, PCK1, PDCD4, PFKFB1, PIK3C2G, PLLP, RASL10B, RNF186, ROPN1B, RUNX1T1, SCNN1A, SDK2, SIM1, SLC29A4, SLC2A4, SOD3, SPX, STON1, SYT13, TENM3, TGM5, THRSP, TLCD2, TMPRSS2, TOP1MT, TRARG1, TRHDE, TUBA3D

Column: 41523_2020_182_MOESM7_ESM.xlsx-Supplementary_Data_Set_6-Unnamed_2
Caption: with significant prognostic potential (log-rank p < 0.01) in HN tissues (Supplementary Data Set **6**)  Supplementary Data 6
Genes (93): ABCA8, ABCB5, ABCC9, ACVR1C, ADAMTS4, ADCY4, ADH1B, ADH1C, ADIPOQ, AEBP1, ALDH1L1, ALDH2, ALKBH7, AOC3, APOB, ASPNAT, ASTN2, B3GALT5, BTBD19, C10orf90, C14orf180, C1QTNF7, CA4, CCSER1, CIDEA, CLDN8, CSF3, CSN2, CXCL2, DEFB132, DIPK2B, DOCK11, FAM81A, FGFBP2, FHIT, FOSL2, FZD10, G0S2, GABRG3, GLDN, GLIS3, GLP1R, GPD1, H3C2, HCAR3, HDC, HP, HSD17B2, IGSF5, IL33R, INHBA, KCNIP2, KLB, LGALS12, LPL, MAOA, MAP1LC3C, MRC1, MS4A2, MT1X, MYEOV, NCF2, NEURL1, NMB, OXTR, P4HA3, PC, PCK1, PDCD4, PFKFB1, PIK3C2G, PLLP, RASL10B, RNF186, ROPN1B, RUNX1T1, SCNN1A, SDK2, SIM1, SLC29A4, SLC2A4, SOD3, STON1, SYT13, TENM3, TGM5, THRSP, TLCD2, TMPRSS2, TOP1MT, TRARG1, TRHDE, TUBA3D

Column: 41523_2020_182_MOESM4_ESM.xlsx-Supplementary_Data_Set_3-Supplementary_Data_Set_3_Gene_classifier
Caption: genes that were differentially abundant between the clusters (Fig. 2b and Supplementary Data Set **3**)  Supplementary Data 3
Genes (254): ABCA8, ABCB5, ABCC9, ABCG2, ACVR1C, ADAMTS4, ADCY4, ADH1B, ADH1C, ADIPOQ, AEBP1, AKR1B15, AKR1C3, ALDH1L1, ALDH2, ALKBH7, AMH, AMPH, ANGPTL1, AOC3, APOB, ASF1B, ASPNAT, ASTN2, ATP6V0A4, B3GALT5, BCHE, BCL6, BICDL1, BTBD19, BTN1A1, C10orf90, C11orf24, C14orf180, C17orf113, C1QTNF7, C2orf72, CA4, CASQ2, CCDC87, CCN4, CCNB2, CCNE2, CCSER1, CDC45, CDCA3, CENPE, CES1, CES3, CFAP184, CHRM1, CHST1, CIDEA, CIMIP2B, CKAP2L, CLDN8, CLSPN, CNTNAP2, COL10A1, COMP, CORIN, COX6C, CRTAC1, CSF3, CSN1S1, CSN2, CSN3, CTXN1, CXCL2, CYP4F22, DCDC1, DEFB132, DHRS2, DIPK2B, DIRAS2, DOCK11, DPCD, DPP6, EFHD1, EIF4EBP1, EPHA3, ERICH3, ESCO2, EYS, FAM3B, FAM81A, FBP1, FBXW7, FCER1A, FCGR1A, FGFBP2, FGR, FHIT, FHL2, FKBP5, FLNB, FN1, FOSL2, FOXA1, FOXL1, FUT6, FZD10, G0S2, GABRG3, GJA4, GJB2, GLDN, GLIS3, GLP1R, GLYATL2, GOLGA8B, GPD1, H2AC13, H2BC13, H3C15, HCAR3, HDC, HOXC11, HP, HSD17B13, HSD17B2, IGSF5, IL20, IL33R, INHBA, KCNIP2, KCNK6, KIF14, KIF18B, KLB, KPNA2, KRTCAP3, LALBA, LAMP5, LGALS12, LGI4, LIPG, LPL, LRRC55, LSAMP, LTF, LY6D, LYPD6B, MAGED2, MAOA, MAP1LC3C, MAP3K8, MCCC2, MCM10, MESP1, MFAP3L, MFAP5, MICB, MMP13, MRAP, MRC1, MS4A2, MSMB, MT1X, MTHFD2L, MYBL2, MYEOV, MYL7, NALCN, NBPF26, NCF2, NEK10, NEK2, NEURL1, NMB, OR5P3, OXTR, P4HA3, PAPPA, PBK, PC, PCK1, PCLAF, PDCD4, PFKFB1, PGLYRP2, PI3, PIGR, PIK3C2G, PIMREG, PLEKHF1, PLLP, PLPPR3, PNPLA3, PRKX, PTGDS, PTK6, PTPRD, PTTG1, PTX3, RAB3B, RASL10B, RIMS4, RNF186, ROPN1B, RTL3, RUNX1T1, S100A1, S100A14, SACK1A, SACK1D, SAMD15, SCD, SCNN1A, SCUBE1, SCUBE3, SDK2, SEMA6D, SERPINA11, SIM1, SLC13A2, SLC26A3, SLC29A4, SLC2A4, SLC4A4, SLC6A14, SOD3, SOSTDC1, SPHKAP, SPP1, SPX, SRPX, SSTR2, STON1, SULT1A1, SYT13, TAT, TBX15, TDRD9, TENM3, TFF1, TGFB1, TGM5, THRSP, TK1, TLCD2, TM7SF2, TMPRSS2, TMPRSS6, TMSB15A, TNMD, TOP1MT, TRARG1, TRHDE, TTK, TUBA3D, TUBA3E, UGT2B15, UQCRQ

Column: 41523_2020_182_MOESM4_ESM.xlsx-Supplementary_Data_Set_3-Unnamed_1
Caption: genes that were differentially abundant between the clusters (Fig. 2b and Supplementary Data Set **3**)  Supplementary Data 3
Genes (253): ABCA8, ABCB5, ABCC9, ABCG2, ACVR1C, ADAMTS4, ADCY4, ADH1B, ADH1C, ADIPOQ, AEBP1, AKR1B15, AKR1C3, ALDH1L1, ALDH2, ALKBH7, AMH, AMPH, ANGPTL1, AOC3, APOB, ASF1B, ASPNAT, ASTN2, ATP6V0A4, B3GALT5, BCHE, BCL6, BICDL1, BTBD19, BTN1A1, C10orf90, C11orf24, C14orf180, C1QTNF7, C2orf72, CA4, CASQ2, CCDC87, CCN4, CCNB2, CCNE2, CCSER1, CDC45, CDCA3, CENPE, CES1, CES3, CFAP184, CHRM1, CHST1, CIDEA, CIMIP2B, CKAP2L, CLDN8, CLSPN, CNTNAP2, COL10A1, COMP, CORIN, COX6C, CRTAC1, CSF3, CSN1S1, CSN2, CSN3, CTXN1, CXCL2, CYP4F22, DCDC1, DEFB132, DHRS2, DIPK2B, DIRAS2, DOCK11, DPCD, DPP6, EFHD1, EIF4EBP1, EPHA3, ERICH3, ESCO2, EYS, FAM3B, FAM81A, FBP1, FBXW7, FCER1A, FCGR1A, FGFBP2, FGR, FHIT, FHL2, FKBP5, FLNB, FN1, FOSL2, FOXA1, FOXL1, FUT6, FZD10, G0S2, GABRG3, GJA4, GJB2, GLDN, GLIS3, GLP1R, GLYATL2, GOLGA8B, GPD1, H2AC13, H2BC13, H3C15, HCAR3, HDC, HOXC11, HP, HSD17B13, HSD17B2, IGSF5, IL20, IL33R, INHBA, KCNIP2, KCNK6, KIF14, KIF18B, KLB, KPNA2, KRTCAP3, LALBA, LAMP5, LGALS12, LGI4, LIPG, LPL, LRRC55, LSAMP, LTF, LY6D, LYPD6B, MAGED2, MAOA, MAP1LC3C, MAP3K8, MCCC2, MCM10, MESP1, MFAP3L, MFAP5, MICB, MMP13, MRAP, MRC1, MS4A2, MSMB, MT1X, MTHFD2L, MYBL2, MYEOV, MYL7, NALCN, NCF2, NEK10, NEK2, NEURL1, NMB, OR5P3, OXTR, P4HA3, PAPPA, PBK, PC, PCK1, PCLAF, PCP2, PDCD4, PFKFB1, PGLYRP2, PI3, PIGR, PIK3C2G, PIMREG, PLEKHF1, PLLP, PLPPR3, PNPLA3, PRKX, PTGDS, PTK6, PTPRD, PTTG1, PTX3, RAB3B, RASL10B, RIMS4, RNF186, ROPN1B, RTL3, RUNX1T1, S100A1, S100A14, SACK1A, SACK1D, SAMD15, SCD, SCNN1A, SCUBE1, SCUBE3, SDK2, SEMA6D, SERPINA11, SIM1, SLC13A2, SLC26A3, SLC29A4, SLC2A4, SLC4A4, SLC6A14, SOD3, SOSTDC1, SPHKAP, SPP1, SRPX, SSTR2, STON1, SULT1A1, SYT13, TAT, TBX15, TDRD9, TENM3, TFF1, TGFB1, TGM5, THRSP, TK1, TLCD2, TM7SF2, TMPRSS2, TMPRSS6, TMSB15A, TNMD, TOP1MT, TRARG1, TRHDE, TTK, TUBA3D, TUBA3E, UGT2B15, UQCRQ, ZNF385C
